Gene lists read by software from the paper's tables and supplementary files (Rummagene). Names were converted to human gene symbols, whatever the organism studied; row order is not kept.

Genes (6): AQP4, NFASC, MBP, CD68, KRT7, GFAP
Column: mmc1.doc-0-Immunostain
Caption: Supplementary materials

Paper: PMC7126849
